Gene lists read by software from the paper's tables and supplementary files (Rummagene). Names were converted to human gene symbols, whatever the organism studied; row order is not kept.

Genes (2112): FAM171A1, EIF4E2, LYRM9, NOTCH2, UBR1, CD44, NFATC3, SUPT5H, GARRE1, ROBO2, MFSD6, NAALADL2, TNPO2, EEF1A1, ATPAF2, INPP5A, XPO1, OGFOD3, ROS1, PTGR1, CCDC171, CSRP1, PSTPIP1, SPECC1, CCDC25, YPEL2, GPATCH2, RRAGD, SLCO3A1, IP6K1, SRGAP3, CRLS1, STON1, PHTF1, SMAP1, CCDC91, STX18, ARHGAP32, DDAH1, AUTS2, MTTP, GAREM1, KIF20A, HIPK2, MAOA, CPSF3, MALRD1, ELF1, C1R, BFAR, AP3B1, SOX5, ESRRG, TANC2, KPTN, GSDME, BCAR3, CREBRF, ABCA13, SUGCT, TXNDC9, DHX35, NRXN1, DENND5A, ZCCHC2, MYOF, CSNK1G2, CLIP1, MACF1, ORC4, MMP24, DYM, LSM14A, FBRSL1, GNAS, CARD19, QTGAL, ERMARD, USP51, SLC15A1, SREK1, GLG1, RUNDC3B, HIF1A, FDFT1, TRAPPC13, ITGAD, CDH1, AFF1, MTA3, PCDH15, SLC9A6, TMEFF2, SLC16A10, C2CD5, TMEM201, IL36R, MYCBP2, SAFB, KATNAL2, PLAG1, MLLT3, APC, FOXO1, OSBP2, FBH1, GOLGA4, HTR1F, HOOK3, BABAM2, SGPL1, MAFG, KCTD5, SPCS2, ITGA1, WNK1, TSPAN9, SETD3, DGKB, ZSWIM5, RNF213, CEP128, IFNAR1, DAZAP1, IBTK, ASXL2, FAR2, GOLM2, TTLL11, NRBP2, YTHDF3, CCDC61, LARP1B, PTPN4, TLN2, IFT80, BCL7A, DCAF6, MORC3, RSPO3, EXOC1, KLHDC1, NSD1, MRPL48, ARID1A, ABCB1, CTTNBP2, INTS8, TACC1, MCU, SCAPER, ETFA, UGP2, BRWD3, KANSL1L, TCERG1, ARHGAP26, DOT1L, RAB2A, PIP5K1C, POGLUT3, EPS8L2, AATF, MRPL3, CLOCK, MED12L, TXLNG, RANBP10, EIF2AK3, RALGPS1, RPH3AL, PBX1, PGAP1, ZNRF2, PLCB1, SOS1, TSPAN5, CD36, CREBBP, OTUD7A, ITPR2, JMJD1C, MIB1, EXOSC10, MAPK11, MTFR1, LZTFL1, MAP3K5, ANPEP, KATNBL1, GNPAT, EFL1, DIS3L2, ZZZ3, KCNQ1, HTRA1, LY75, CASP6, SLC8A1, CRYBG3, ZNF609, PACRG, ITGB8, CTNND1, ZNF318, XPO7, ABCB7, CDC42BPA, PKN2, GAPVD1, CMC1, RPTOR, IPO4, PTK2, BCL2L13, TUBB4B, RMND5A, RHBDD1, SACK1F, EHBP1, COX10, PLCH2, CSTF3, RNF13, POU2F1, MTMR10, SLC12A2, PIK3C2A, ZNF207, MAPK9, GNB1, RECK, GNB4, MAP3K9, HARS2, ATMIN, OSBPL3, NPAS3, MSL3, GTF2A1, PRLR, CSNK1G1, RORA, RIMKLB, CDYL, SMARCA2, RANBP9, CNOT1, FAM169A, COP1, MSI2, ETS1, FGFRL1, CREM, KIAA0930, CADPS2, TRAK2, DAB1, FAM185A, EYA3, CAPN13, PTAR1, ANKRD11, RFX7, ACCSL, DGKE, UBE2J1, SCNN1D, FAF1, MIPOL1, FANCL, DIP2A, RASGEF1C, GSN, TJAP1, CADM1, NRK, CAMK2G, UBE2D3, ST3GAL1, RAB11A, NAA16, MICAL2, FBXL17, GALNT7, EPHA3, NCKAP1, ERCC8, RIPOR3, ADGRF5, NBAS, MADCAM1, ZNF521, SLC4A5, XPO4, HECA, ABI3BP, RALGAPB, FNIP2, EML4, TANGO2, ZBTB10, MAOB, PNPLA7, SLCO2B1, SERINC5, NAA35, ERI3, GMDS, MXI1, AZIN1, MEMO1, HDAC7, TOX3, AHCYL2, CCDC60, ITM2A, NFIB, HECTD1, VPS36, NR2C1, CCNB3, TEC, NT5C3B, MARK2, UNKL, CDKL2, SNRPB2, DOCK11, CRLF2, SVIL, ULK1, EPB41, GBF1, DOCK9, ROBO1, CKS2, KIAA1328, HK2, RAD23B, STXBP5, PTPN2, PAN3, NPL, ZNF536, LDLRAD4, CNOT4, SKP1, RSRP1, ZNF236, SH3KBP1, MTUS1, KCNMA1, GTF2F2, MORC2, GOSR1, TYRO3, HMBOX1, MLLT10, KCMF1, THOC2, PLPP1, MBOAT1, TTC38, RABGAP1L, PCNP, ARFGEF1, TPPP, MKNK1, PNPLA3, BIRC2, EIF5B, TYW1, ARHGAP12, GUCA2A, CERS3, STK4, FSTL4, TOP2A, CLEC19A, ORC5, EXOSC8, ATXN10, UBE2W, SEMA5B, RALB, FILIP1, SRGAP1, PDZD2, UBE2G1, GGACT, RARS2, SPTBN5, IVNS1ABP, TRMU, MYH11, IREB2, SLMAP, IQGAP3, RANBP17, HECTD4, POLR1A, SLC9A7, CABLES2, DOCK7, VEGFC, KIAA1217, GAS2, GK, CHEK1, CDC5L, KLHL2, SSX2IP, SPTAN1, PSME4, FGD5, MBP, TINAG, FBXO25, PEPD, OTULINL, PPP4R3A, VCL, DHRS13, PPM1D, BRD2, MCOLN3, TTC3, ATP8A2, GPR149, TENM3, INPP4B, ACTN1, HMGB3, DDA1, ANAPC10, BACH1, TMCC1, PTPRJ, NFIA, TRRAP, ZSWIM6, DOCK1, DUSP8, FGFR3, REL, AGL, TMEM245, DHX15, ERO1A, ZNF362, EPHB3, CRYGN, SCMH1, SLC35D4, MTMR4, TTBK2, YBEY, LCLAT1, IQSEC1, SLC35A3, INO80C, RYBP, YBX3, CD101, UACA, GEN1, DEPTOR, MAGI2, PCGF3, OXCT1, ASPDH, SLF1, LMO7, SNX4, CARF, MDC1, VPS13B, PATL1, RB1CC1, RYR2, PHF21A, SAXO6, FYN, EPS8, TNS3, PIGN, ZNF644, FLNB, CAP2, PAK6, MINDY4, XPNPEP2, FSD1L, ACTN4, USP7, LAMA3, STMND1, CTNNBL1, CLMN, CGNL1, HIBADH, PLOD2, NOP14, LDLRAD3, SDHA, SCFD2, ADGRG4, CREB5, GATAD2B, NRBP1, SUCO, EPC1, WDR25, SUSD6, COL6A2, ITPR1, PPM1H, PLEKHA7, COBL, YWHAQ, VPS13D, NSUN4, FANCC, DISC1, CRY1, SLC25A13, GDPD4, UBE3D, ZMYM3, RRAS2, RNF121, MDN1, ITSN1, VWF, WDR75, TATDN3, PPP4R1, EIF2AK4, NAP1L1, CARHSP1, POC1A, UCKL1, FAM3C, NUP85, DAD1, HARS1, RERE, ENTREP2, KLHL9, BRF1, KIF14, STRBP, NCALD, TFDP2, SLC23A2, FAM117B, FOXK2, BTAF1, MAP7, ERC1, VASH2, ATP2A2, ULK2, AFTPH, PAK1IP1, MYEF2, NUBPL, RAB11FIP3, ERMP1, SYNE1, MAP3K4, PIK3CD, APOB, ST3GAL6, TMEM123, CYP39A1, ADAMTS17, SLX4IP, TRAF3, TMEM131, TSPAN4, CHP1, DENND3, TOX2, STX8, ATP13A2, DIP2C, P4HA1, ARFGEF2, ZDHHC14, PDHB, CDC42, COG3, PHIP, TMX3, TAF6, SPINT1, DACH2, SUN1, NAALAD2, NCKAP5, SATB1, CARMIL1, ADAM17, ADAMTS6, PPP1R12A, CAMK2D, ACE, MSH4, UBAC2, BRAF, CPO, SETBP1, FTO, MBOAT2, GNE, RGL1, ZNF407, RC3H1, OIT3, TTC7B, DIS3, GLCCI1, NF1, KDM4B, PGM5, RHOBTB1, WWP2, ZDHHC13, SSBP2, GNAI3, MCM3, ARHGAP8, TNS2, ZCCHC8, TLK1, CARS2, GIGYF2, CTBP1, RFFL, BUD13, PUDP, TBPL1, SHPRH, TTC39C, DUSP16, RASAL3, UBE2D2, EPHB6, FAM76B, AFF2, YWHAE, CELF1, RNF19A, CDHR2, ATM, XPO6, EDC3, CACNB4, HSD17B12, GON4L, OGDH, MAPRE2, UBR2, PPM1B, SPOPL, CLASP1, PPARGC1A, NIBAN1, NFKBIE, ETNK1, PLEKHO1, SNX24, SLIT2, LRP5, CHSY1, FOXP1, CABIN1, ELP4, DECR2, R3HDM1, MAPKBP1, ATP8B4, BTG2, CPEB4, RAPGEF5, STRN, MAP3K13, STYX, ADK, PRR5, BBOF1, PEAK1, NFATC2, UBE2Q2, NAA25, ATF2, CAPN15, JAK2, PRKD1, ATP6V1C1, USH1C, BANK1, TBC1D22A, MALT1, GTPBP1, TBP, RREB1, TJP1, PRP4K, MAP3K20, ADAMTS9, CLTCL1, SENP6, NUB1, AHRR, UGGT1, RSL1D1, DPYD, TIGAR, ZCCHC14, SLC25A12, CLCA1, ABCC4, ATF6, CMTM4, MICAL1, KIF13A, SGSM2, ADAMTS12, KPNA6, MAST2, PIP4K2A, SLC44A1, TAX1BP1, PTEN, GABPA, UBE2O, NDFIP2, ELP3, PA2G4, MBNL1, DENND4C, PLS3, PCSK5, TNPO3, NUGGC, MYOM3, TMTC1, ACVR2A, AGO4, ZNF341, MCC, PELI2, ZNF638, RAPGEF6, RAB4A, RAP1GDS1, MBNL2, TNRC6A, RIMS1, NDC80, NFKB1, PIK3R4, LPP, PTPRF, ARSB, XKR4, MTM1, WBP4, PDPN, DOK7, EPB41L3, DLG1, DEPDC5, ELF3, C2CD3, RAB11FIP4, SERPINB1, DNMT1, GDE1, SMCHD1, ACSS2, DCBLD2, FABP6, GARNL3, ARHGAP15, EEPD1, TULP4, SPTLC2, NAP1L4, IGSF5, CLASP2, ITGA9, RNF151, OTUD7B, SDCCAG8, RIOX2, SCAF4, PPP1R13B, FARP2, LDB1, COL3A1, NHLRC3, LCORL, SNX13, NBR1, ZFX, GRAMD1C, ABCE1, PAK2, MLEC, TRAPPC8, HYCC1, ARHGEF26, UTP20, SLIT3, ZNF451, PIK3C2G, ARID4B, ZCCHC7, NEDD4L, HNRNPLL, HDAC2, SPPL3, ARHGEF7, BCL11B, LRPPRC, ZC3HAV1, NUP98, KREMEN1, LBR, PAPOLA, CMIP, CCDC66, SLC22A16, IDE, PCMT1, ZNF423, ABHD6, FOXO3, BLTP3B, AP5M1, TBC1D1, NFAT5, MADD, TPM1, CPSF6, LRP6, CSNK1E, EIF4G2, RCBTB1, AEBP2, ABAT, STARD9, IRAG1, CIRSR, TPP2, TUB, ATRNL1, ST3GAL3, UBE3A, SHOC2, IFNGR1, CUX1, DPH7, EPAS1, PSMC6, ACSL5, DTNB, MAP2, MID2, PARD3, SRFBP1, ARHGAP39, SNX25, CYRIA, VIL1, CPED1, KDM7A, GHR, UBP1, ZC3H7A, PPIP5K2, NHSL1, TMPO, RFC1, TPD52, LRRC66, PDLIM7, ERGIC2, NCOR1, OCRL, TLN1, RASA3, ZDHHC16, ANK1, NT5DC3, AMBRA1, RAB22A, SH3RF1, RNF185, GRIP2, UTRN, AHCTF1, GLB1, SUFU, ZC3H13, MYL12B, INPP4A, DNAJC3, GOLGB1, NFATC1, RYK, EFR3A, FBXW11, CLCN2, CTDSPL, SPICE1, HMCN1, PXDC1, CUBN, CCPG1, IGF1R, PALM2AKAP2, CFTR, TCF12, ABCD3, UVRAG, CNTLN, UST, ZBTB35, RCAN1, LRP12, NFYC, SULT1C3, PCGF2, LRRC8D, SIK2, TAPT1, ARFGAP3, CERT1, PDS5B, PALLD, NXN, GLI1, SI, THOC1, AP2S1, TMEM181, TUBGCP4, MAPRE1, MYO1E, FOXP2, ROPN1L, IL1R1, WWC2, TRPC1, ATP9B, ACOT12, DOCK5, ZNF532, PNRC2, HIVEP1, TPM2, RBM39, GJC2, MAPK10, PRKCZ, DGKH, TMEM119, TAF8, CSF2RA, STAM, TMEM161B, ACSS3, USP34, CHN1, RNF220, MSH3, TMTC2, TTC12, WHAMM, FMR1, PRKAR1A, CEMIP2, ERGIC1, WASHC3, ELMO1, EXT1, LAMP1, CCNC, PAPPA, SLC9A9, RERG, CD74, PIAS1, SUPT3H, FARSB, PARP8, GNA12, SMC5, NDUFAF6, FAM13B, MNAT1, TENT4B, LUC7L3, TCP11L2, NHLRC2, MLXIP, SYNJ2BP, MOB2, ELF2, PLEKHA2, CAMKK1, HHIP, LRRFIP1, CCNYL1, PPP6R2, PIK3CA, AKT3, MAST4, LDB2, COL25A1, GADL1, NLN, EXOC5, QTRT1, GXYLT2, VDR, RPS6KC1, WAC, TAB2, KIF1B, TTC7A, CPT2, CTNNA1, MIDN, MAN1A2, GGT5, CDC14A, LAPTM4A, EPN2, PLD3, RBM6, TBC1D5, HMGCR, UBE2K, CUL2, PHLPP2, STAG1, FBXL5, AKAP8L, TJP2, SENP5, DCUN1D2, MAN1A1, HKDC1, CLIC5, MARK1, PDE5A, AFAP1, COMMD6, PRTFDC1, ENPP1, TUBGCP2, SYCP3, FARS2, GRAMD2B, FBXL7, TNFRSF9, LRRCC1, ARID2, MAML1, CD300LG, WDR7, BRD10, GFPT1, ANGEL1, ERBIN, ZBTB20, MAP3K2, RALBP1, MYO1D, CDC73, FGD6, STARD3NL, GBE1, BCAS3, DOP1A, NARS2, MAP4K5, NSMCE2, PIK3CG, PLXND1, TBL1XR1, KLHL24, BBS9, MTMR8, PTPN3, PPP3CB, PHLDB2, METTL24, TCIRG1, VNN1, TYK2, PCNX1, PCNT, CRPPA, ATP10D, CCDC77, LIMS2, FCGBP, ADAMTSL5, TEF, PI4KB, P4HA2, ZNF277, THSD7A, NOB1, IL13RA1, STAU2, USB1, LTN1, MCTP2, RRN3, MICAL3, AGPAT5, GAB1, TXNDC11, METTL25, DOCK2, GPHRB, TACC2, NAV3, TM9SF3, MAP7D3, SHTN1, SDC1, TGFBR1, ZNF280D, DAB2IP, EVI5L, PARG, PLCD3, PIKFYVE, PLPPR5, ATXN2, PREX1, RELCH, UBE2L3, RBL2, NPTN, LGR4, DAPK1, PCCA, PLD1, ZDHHC17, PTBP2, PI4K2B, KLHL32, SLC4A7, AAGAB, IARS1, EIF5, EXOC6B, R3HDM4, MACROD2, CEP162, TRUB1, HS6ST1, MTMR9, ERN1, PLEKHM1, ANKS1B, IGLL1, ZFAND3, NAF1, DPH6, VTI1A, DICER1, PHF14, TBCE, CDC14B, FOCAD, CALM2, INTU, TNFRSF19, IRF2, BRD1, GRTP1, CAT, APBB2, CRCP, AFF4, VAC14, TNFRSF1A, VASH1, CHN2, HSPG2, TSPAN12, HIC1, MTMR1, NR2C2, CLTA, RPS6KA5, TMEM209, BACE2, TNFAIP6, PLS1, GPHN, COG5, ENPP6, ITSN2, ATG10, SLC16A7, PRKCD, FAT1, PEX6, GPBP1, ATXN7, HDGFL2, ZDHHC21, LUC7L2, TPCN1, MYO6, ABCB8, HEXB, SLC10A7, PTPRE, ITFG2, SLC41A2, INSR, EML5, ZFAND6, CEP170B, TNS1, SORBS1, NUMB, ELAVL2, MICU2, LRRC28, PPIB, PSAP, DNAJB6, CLEC16A, FOLH1, NPNT, NFX1, PIP5K1B, RNGTT, PDCD2L, COX20, XRCC4, QTMAN, ESYT1, ATP2B1, ECHS1, TBC1D31, FAM13A, PHLPP1, HEMK1, SUSD3, PIEZO1, GPC3, SLC49A4, PHF3, SHB, DCPH1, ZNHIT6, TASP1, DERA, AP3D1, UNC13B, TSHZ1, CD244, TTC1, VAPA, GMPR, ABCB10, RTKN2, USP24, NECTIN1, CD200R1L, CHKA, ZBTB46, RPL14, WRNIP1, INO80, MEF2A, PP2D1, MYO1B, FAM133B, KCTD9, SNX27, ZNF608, ZFYVE28, NPTX2, SLC1A1, FLT1, CTR9, CTIF, SELENOS, ARMC9, GNAI2, ABTB2, NAPRT, PJA2, WWP1, TM9SF2, EMC2, IFNGR2, NCOR2, KDM2A, KLHL18, FBN1, LTBP2, SLC45A4, NEO1, AP3S1, RAPH1, ERCC6L2, AP1G1, ANO3, THRA, BNIP3L, NEMF, BEND7, EVI5, HECW1, TUBB6, MBNL3, ANXA13, RBMS3, PTPN12, FRA10AC1, ADAMTS19, AKAP9, RTN4, HS2ST1, INTS6L, VWA8, HTR4, JADE3, UBR5, MTDH, RAB6A, POLA1, REV1, MYSM1, PKNOX1, ARHGAP5, BICRAL, HIVEP2, IL2RB, SH3YL1, DLG2, SMARCD3, PIEZO2, ATAD2B, ADCY5, DARS1, SNX10, DIAPH3, PTPRK, ZNF592, LAMP2, MEP1A, GALNT10, LMCD1, ARAP2, ADAP1, KAT6B, SMG1, TLCD4, UGT2A1, KCNQ5, NADK2, HNF4G, HELZ2, SYT17, CNTFR, ST3GAL5, TIAM2, LMBRD2, SMG6, MARK3, KBTBD2, RPS6KB1, CLTC, ZNF276, IFIH1, ZDHHC3, SLC9B2, ASNS, RALGAPA1, GNAL, CRIM1, CABLES1, VEGFA, MTR, COL4A5, LRRC55, USP45, PDGFRA, VOPP1, LGR5, BMPER, UBE2D1, POC1B, CD8A, AQR, STRN3, AGPS, AP2M1, FAM135A, CDC42BPB, SAR1B, ERCC3, ELOVL5, PHACTR4, ASPH, GLS, GALNT18, BUB1, TNRC6B, ARID4A, OSTM1, PPM1F, EXOC6, FER, SNX9, TEAD1, SMPD3, KRT20, CHD9, SRGAP2, PPP1R16B, CDS1, ZMYM2, WDR89, CACNA1C, SPTBN1, TLE1, SKAP1, MAML3, RIF1, SF3B1, ARHGEF10L, NME7, CDK13, CEP350, CACUL1, KARS1, TENT4A, WDR48, ZNF292, NCK2, NDUFA9, PFKP, RBM26, ZPR1, USP6NL, TFIP11, NFIC, MKLN1, ITGA3, CDK18, ZNF516, APLF, RALGPS2, STK24, AP2A2, PCF11, SLC22A15, SLCO4A1, UMPS, CAB39, TCF7L2, SLC12A4, ATP10B, FGD4, CAPZA2, EEFSEC, OSBPL10, ARID5B, PITPNB, C2CD2L, EPSTI1, RRP15, UBC, AGAP1, PRSS12, PHLDB1, SCUBE2, ANKRD17, TET1, TXNIP, LRBA, RB1, STIM1, PTPRC, UBE2E2, FMN1, DENND1A, LARP4, KRR1, DYNC2I1, CERS2, UBFD1, GRID2, ARID1B, NFYB, TRIO, VPS13C, DRG2, AMMECR1, LRCH2, FNBP1, CCDC12, STXBP6, PIP4P2, GPATCH11, SAMD11, FBXW5, RPL27, STK39, MFSD1, LRIG3, RETREG1, ACOT11, SLC24A3, BANP, RNPC3, RMDN2, KIF16B, RABGAP1, SETD5, DYSF, ABCA1, MGMT, GDPD5, PACS1, EPM2A, CSNK2A2, PXYLP1, CDK8, ERC2, RPSA, SETDB2, VPS8, MOB3B, DAAM2, EFNA5, UBE4B, SCML2, SPEN, IL16, GPATCH4, PARN, PICALM, CCSER2, FBXO45, FBXW4, MYO7B, FDX1, FHOD1, WIPF3, COG6, KCNS3, KDSR, PIK3CB, PDGFC, MYD88, LYN, CHD4, SNTG1, PRUNE2, SGCE, SCAMP1, IMMP1L, HAGHL, DENND2B, KLHDC4, OXR1, CNOT2, ABL1, LMF1, EXTL3, GNG2, PARP4, MAP2K5, SRRM1, PTP4A2, LITAF, TRIP13, CASK, AKIRIN2, CHMP6, SLC71A1, AP1S2, CD2AP, VMP1, DCUN1D4, TMEM184B, ATP1B3, FGFR1, NRXN3, FCHSD2, SHQ1, AMOT, CASZ1, CBFB, TMEM135, TBC1D23, NEK10, SLC16A9, TAOK3, MAPK14, ZDHHC20, RSRC1, USP54, PTPN21, RECQL, ICOSLG, NARS1, TSPAN14, LRIF1, SLC2A13, SCRIB, RAPGEF2, PARD3B, TCTN3, PSPC1, NUP133, GALNT1, GPD2, FNBP1L, ADISSP, L3MBTL3, CHORDC1, MGA, MAP3K15, RASEF, KDM2B, CNOT6, RNF130, CWC15, HSPA4, WDR37, KDM3B, RDX, REPS1, ACER3, MAP4, TRIP12, ESYT2, ARHGAP21, SMARCAD1, JPT1, CPNE8, TMTC3, RBM34, CTDSPL2, EP300, GNAQ, TGFBRAP1, REXO1, SLC43A2, PPM1A, RNF115, KDM4C, TBC1D14, KCNQ3, SLC36A4, GSK3B, ALDH18A1, UFL1, USP46, FEZ1, TARP, FOSL2, YBX1, WWTR1, PGM2L1, PRKCE, ICE1, HEATR5A, OLFM4, SPAG9, PRR14L, KITLG, ST8SIA1, AKR1D1, LRRC1, PDXDC1, MRTFA, LRCH1, RASAL2, MBD5, ARL13B, UGT8, PPP1CB, TC2N, AFG1L, SESTD1, STS, MTCL1, RPL6, FBLN1, SLC22A23, MAPT, NECTIN3, SERGEF, FGFR2, CBLB, SLC66A2, GPALPP1, CAPRIN1, TRPS1, CORO2A, ZRANB1, CDKAL1, SLC17A9, KIRREL1, ARIH1, CHST15, AFAP1L1, NFXL1, KLHL15, MAGI1, AFDN, COPA, AUH, TRAK1, CNKSR3, UGCG, FBXL4, YTHDC1, U2AF1, SESN1, UBAP2L, TMOD3, WDR20, HDAC4, LTBP1, BAZ1A, RBFOX2, HERC1, CAPZB, MGAT5, MAMLD1, TBC1D4, TPK1, EPHA5, DUT, SPRED2, RAB31, SH3D19, TTC17, FBXO11, CUL3, FGF12, PLCL2, WDR26, AGFG1, DCTN1, PURA, PRIM2, ST8SIA4, SLC4A3, ATP2C2, CCNT2, GRAMD4, ABCA3, GXYLT1, PLA2G4A, SPAG16, ITGA6, IPMK, INTS4, NAV2, FBXO30, MPZL1, GPCPD1, SLC37A1, NCOA1, USP9X, LMBRD1, LPCAT2, RNASEH2B, PPIP5K1, SMPD4, NADK, LRP1, KCTD7, RCL1, FOXN3, IRF8, FER1L6, CXADR, SLC12A7, PCNX2, RAD51B, MPP7, APOOL, MRPS31, MAP2K4, COPG2, FBXW7, PLXNA1, SPIRE2, MAPK1, PPP2R5A, STIM2, ATF7IP, DYNC1H1, PLCL1, SCAF11, PDE1C, SUCLG2, SRBD1, SLC8A3, RUNX1, TNKS, PPME1, USP44, SBF1, SCAP, RBM33, B4GALT3, DMD, EIPR1, RAB8B, HLCS, RSBN1L, VIPR1, LEMD3, NF2, MAN2A1, OGT, TUT4, PNISR, MOSPD1, SHISA4, N4BP2, PLXNB2, LCOR, FNDC3B, PPIL2, SEC22B, QKI, PTPN23, REV3L, DNMBP, CEP76, KLF8, PTPRS, DGAT2, HABP4, RNF216, KATNA1, MFF, SMTN, DHX29, PTMS, BMPR2, BTBD3, TMPRSS15, FMNL2, THEMIS, KNOP1, SMARCC1, RBPMS2, PEX14, BCKDHB, CPM, FUBP1, SLU7, MTSS1, CCNY, JAG2, ARL15, ATP11A, PDSS2, STK10, FAM120B, PLXNC1, NUCLEOLIN, FAM53A, UCHL3, FAM120A, MMAA, TEX2, TOP1, SUPT20H, FLVCR2, RIC1, GATAD2A, FABP1, ARB2A, NSD2, ABI2, TRAPPC11, F5, OSBPL8, GALNT16, LMBR1, CEP85L, CDK14, PPHLN1, KIF13B, RBM5, SLC5A1, TAP1, DAPP1, SEMA5A, ADAM10, CRACR2B, NUFIP2, TNFSF11, FRYL, NCOA6, PHKB, UBR3, ESRP2, TNRC18, HDGFL3, TUBGCP6, RPN1, ACO2, APBA1, SLC7A6, AP1M1, NEK7, POLDIP3, LEKR1, MTMR3, RUNX3, METTL8, XPOT, ERP44, VAV3, PAM, MKNK2, RER1, SLC35B3, EZH2, MUC2, TXNRD2, DET1, AMACR, SLC6A6, NOX4, CCDC102B, WWOX, ARPP21, AZI2, ARHGAP18, ACACA, USP3, CELF2, RAB21, TEX9, DYNC1I1, NCOA2, GALNT9, BAZ2B, ADGRB1, DIABLO, XYLT1, PIK3C2B, NAXD, ARVCF, SRPRA, MMUT, EPB41L4B, ANKRD46, NOL6, SYNE3, NXF1, TMEM266, HBS1L, AIMP1, RAB10, MUC13, MYH9, EIF2B3, PRKCH, JADE1, SCYL2, CCSER1, ACAP2, ALDH7A1, NISCH, KANSL1, ZFPM2, MAPKAP1, HIPK3, PTGFRN, ZNF76, CTDP1, CBX3, PRKCA, POLE2, GALE, SMC6, KIFBP, SACK1D, TEX14, SLC26A3, COG4, TFG, USP8, CPNE3, MYLK, SMOC2, CERS6, GTF2IRD1, COL21A1, ANTXR1, L3MBTL2, CUL1, PRDM11, ERICH1, UBL5, ANKHD1, ITPK1, STX2, ZNF827, FARP1, ITPR3, ADAM28, FKBP5, GLUD1, GCH1, GPATCH1, TNRC6C, PLEKHA5, ACBD3, BEND2, CDK17, STK3, BCO1, SPECC1L, TMEM63A, SGO2, TNS4, EML1, CERK, DCLRE1C, ARHGAP27, NCKIPSD, FNDC3A, JPH1, CPEB3, BMP6, AFG2A, PRRG1, PLCD1, PHYHD1, CNTN3, KMT2E, HSF1, GCN1, PTPRN2, MX1, SULF1, CNST, TIMM44, APP, KMT2C, CAB39L, GMIP, PDE7B, LCMT2, LY9, CHD7, MON2, MANBA, RP2, FRMD4B, SOD2, DENND1B, ATG4B, SRPK2, MYO19, INVS, SNRK, TMEM87A, RIPK2, ST6GALNAC5, SCUBE1, PCGF5, TMX4, GAK, PDE4D, WAPL, PHF20, DCAF5, AFAP1L2, FCHO2, TNFRSF21, TNIK, MGAT4A, EXD3, MARVELD2, NFU1, DDX10, MSRB3, SBNO2
Column: 13071_2020_4047_MOESM2_ESM.xlsx-circRNA-gene
Caption: chicken intestinal samples, and the number of original sequences for each sample ranged from 98.4**2**  Additional file 2: Data S2. All the expressed mRNAs, lncRNAs and circRNAs in this study

Genes (11): LDHA, MEP1A, CPT1A, SLC9A3, CD36, ALDOC, GAPDH, IGLL1, FABP2, PCK1, CYP3A5
Column: 13071_2020_4047_MOESM1_ESM.xlsx-mRNAs-Gene_name
Caption: Quantitative PCR system (TL988; Tianlong, Shaanxi, China) using the primers listed in Additional file **1**  Additional file 1: Data S1. The primers used for verification of differentially expressed mRNAs, lncRNAs and circRNAs by qRT-PCR

Paper: PMC7118956 (part 2 of 2)
